Paper: PMC12238561 (part 15 of 17)
Source: Rummagene, which extracts columns of genes from supplementary tables. Genes are given as human symbols even where the study used another organism, and not in the table's order.

Column: 42003_2025_8460_MOESM2_ESM.xlsx-IDs_S29_SC_C2_24h-Unnamed_5
Genes (1617): AARS1, ABAT, ABCD3, ABCE1, ABCF1, ABHD11, ABHD14B, ABLIM1, ACAA1, ACAA2, ACACA, ACAD9, ACADM, ACADS, ACADSB, ACADVL, ACAT1, ACAT2, ACBD3, ACBD5, ACIN1, ACLY, ACO1, ACO2, ACOT11, ACOX1, ACSF2, ACSF3, ACSL1, ACSL3, ACSL4, ACSL5, ACSS2, ACTA2, ACTB, ACTN1, ACTN4, ACTR1B, ACTR2, ACTR3, ACY1, ACY3, ADA, ADAM10, ADAM9, ADAR, ADD1, ADD3, ADH1C, ADH5, ADIRF, ADSS2, AFDN, AFG3L2, AGMAT, AGPS, AGR2, AGR3, AGRN, AHCY, AHCYL1, AHNAK, AIFM1, AIMP1, AK1, AK2, AK3, AK4, AKR1A1, AKR1B10, AKR1C3, AKR7A2, AKR7A3, ALB, ALDH18A1, ALDH1A1, ALDH1B1, ALDH2, ALDH3A1, ALDH3A2, ALDH7A1, ALDH9A1, ALDOA, ALDOB, ALDOC, ANP32A, ANP32B, ANPEP, ANXA1, ANXA10, ANXA11, ANXA13, ANXA2, ANXA3, ANXA4, ANXA5, ANXA7, AP1B1, AP1G1, AP1M2, AP2A1, AP2B1, AP2M1, AP3B1, AP3D1, APAF1, APEH, APEX1, API5, APMAP, APOA4, APOL2, APRT, ARCN1, ARF3, ARF4, ARFGAP2, ARFGAP3, ARFGEF2, ARHGAP1, ARHGAP18, ARHGDIA, ARHGEF10L, ARHGEF16, ARID1A, ARL6IP5, ARL8B, ARPC1B, ARPC2, ARPC3, ARPC4, ARPC5, ARPIN, ARRB1, ASL, ASPH, ASPM, ASS1, ATAD3A, ATIC, ATP13A1, ATP1A1, ATP1B1, ATP1B3, ATP2A2, ATP2B4, ATP5F1A, ATP5F1B, ATP5F1C, ATP5F1D, ATP5ME, ATP5PB, ATP5PD, ATP5PF, ATP5PO, ATP6V1A, ATP6V1B2, ATP6V1C1, ATP6V1D, BAG6, BAIAP2, BAIAP2L1, BANF1, BAX, BCAP31, BCAR1, BCAS1, BCAT2, BCLAF1, BDH1, BIN1, BKGD, BLVRB, BOLA2B, BPNT1, BPNT2, BRI3BP, BROX, BSG, BTF3, BUB3, BZW1, BZW2, C1QBP, C1orf116, CA2, CAB39, CACYBP, CAD, CALM1, CALML4, CALR, CALU, CAMK2D, CAMSAP3, CAND1, CANX, CAP1, CAPG, CAPN1, CAPN2, CAPNS1, CAPRIN1, CAPZA1, CAPZB, CARM1, CARMIL1, CARS1, CASK, CAST, CAT, CBR1, CBR3, CBX3, CBX5, CC2D1A, CCAR2, CCDC124, CCDC6, CCT2, CCT3, CCT4, CCT5, CCT6A, CCT7, CCT8, CD151, CD2AP, CD44, CD46, CD59, CD63, CD9, CDC42, CDC50A, CDH1, CDH17, CDHR2, CDK5RAP3, CDKN2AIP, CDV3, CEACAM1, CEMIP2, CEP128, CERT1, CES2, CFL1, CGN, CHCHD2, CHGA, CHMP1A, CHMP2A, CHMP2B, CHMP4B, CHMP5, CHTOP, CIAPIN1, CISD2, CKAP4, CKAP5, CKMT1B, CLCA1, CLDN3, CLIC1, CLIC4, CLINT1, CLMN, CLTA, CLTB, CLTC, CMAS, CMBL, CMPK1, CNDP2, CNN2, CNN3, CNOT1, CNOT12, CNPY2, COASY, COG4, COG5, COL17A1, COLGALT1, COMT, COPA, COPB1, COPB2, COPE, COPG1, COPS2, COPS3, COPS4, COPS5, COQ3, COQ9, CORO1B, CORO1C, CORO7, COTL1, COX4I1, COX5A, COX5B, COX6B1, COX6C, COXFA4L3, CPNE3, CPOX, CPS1, CPSF6, CPT1A, CPT2, CRAT, CRKL, CROCC2, CRYBG1, CRYL1, CRYZ, CS, CSDE1, CSE1L, CSNK2A1, CSNK2A2, CSNK2B, CSRP1, CSTB, CSTF2, CTBP1, CTBP2, CTNNA1, CTNNB1, CTNND1, CTPS2, CTSB, CTSD, CTSE, CTSS, CTSZ, CTTN, CUL3, CUL4B, CXADR, CYB5A, CYB5B, CYB5R3, CYBRD1, CYC1, CYCS, CYFIP2, CYP2S1, CYP51A1, CYRIB, DAD1, DAP3, DARS1, DBI, DBNL, DCPH1, DCPS, DCTD, DCTN1, DCTN2, DCTN3, DCUN1D1, DDAH1, DDAH2, DDB1, DDC, DDOST, DDX1, DDX17, DDX19A, DDX21, DDX39B, DDX3X, DDX42, DDX46, DDX5, DECR1, DEK, DENND4C, DHCR7, DHRS11, DHRS4, DHX15, DHX9, DIABLO, DIAPH1, DIS3, DKC1, DLAT, DLD, DLG1, DLST, DMBT1, DNAJA2, DNAJB1, DNAJB11, DNAJC3, DNAJC7, DNAJC9, DNM1L, DNM2, DPM3, DPP3, DPP4, DPYSL2, DRAP1, DSC2, DSG2, DSP, DST, DSTN, DTYMK, DUSP3, DYNC1H1, DYNC1I2, DYNC1LI1, ECH1, ECHDC1, ECHS1, ECI2, ECPAS, EDC4, EEA1, EEF1A1, EEF1B2, EEF1D, EEF1G, EEF2, EFHD2, EFTUD2, EGLN1, EHD1, EHD4, EHHADH, EIF1AX, EIF2S1, EIF2S2, EIF2S3, EIF3A, EIF3B, EIF3CL, EIF3E, EIF3F, EIF3H, EIF3I, EIF3J, EIF3L, EIF3M, EIF4A1, EIF4A2, EIF4A3, EIF4B, EIF4E, EIF4G1, EIF4G2, EIF4H, EIF5, EIF5A, EIF5B, EIF6, ELAVL1, ELMOD2, ELOB, EMC1, EMC2, EMD, EML2, EML4, ENO1, ENO2, ENTPD5, EPB41, EPB41L1, EPB41L2, EPCAM, EPHX1, EPHX2, EPPK1, EPRS1, EPS15L1, EPS8, EPS8L2, EPS8L3, ERAP1, ERG28, ERGIC1, ERH, ERLIN2, ERMP1, ERO1A, ERP29, ERP44, ESD, ESYT1, ESYT2, ETF1, ETFA, ETFB, ETHE1, EWSR1, EXOC2, EZR, F11R, FABP1, FABP2, FABP5, FADS2, FAM120A, FAM162A, FAM3C, FAM3D, FAM78B, FARSA, FARSB, FASN, FBL, FBLIM1, FBP1, FBXO2, FCGBP, FDFT1, FDPS, FDXR, FH, FHL2, FKBP11, FKBP3, FKBP4, FLII, FLNA, FLNB, FLOT1, FSCN1, FSIP2, FUBP1, FUBP3, FUS, FUT5, G3BP1, G6PD, GABARAP, GAK, GALC, GALE, GALM, GALNT1, GALNT3, GALT, GANAB, GAPDH, GAPVD1, GARS1, GART, GATM, GBE1, GCC2, GCLC, GCN1, GCNT3, GDA, GDI2, GET3, GFPT1, GGCT, GHITM, GIPC2, GLB1, GLO1, GLOD4, GLRX, GLRX3, GLS, GLUD1, GLUL, GMDS, GMPPB, GMPR2, GNA11, GNA13, GNAI3, GNB1, GNB2, GOLGA2, GOLGA3, GOLGA4, GOLGB1, GOLM1, GOT1, GOT2, GPA33, GPD2, GPHN, GPI, GPRC5A, GPS1, GPX1, GPX2, GPX4, GRB2, GRHPR, GRN, GRPEL1, GSN, GSPT1, GSR, GSS, GSTA2, GSTK1, GSTM1, GSTM3, GSTO1, GSTP1, GSTT1, GTF2I, H1-4, H1-5, H2AC17, H2BC17, H2BC18, H3C12, H4C16, HACL2, HADH, HADHA, HADHB, HARS1, HAT1, HDAC5, HDGF, HDHD3, HDLBP, HEATR5B, HEBP1, HEBP2, HECTD3, HEXA, HEXB, HGS, HIBADH, HIBCH, HID1, HINT1, HIP1R, HK2, HKDC1, HLA-A, HLA-B, HLA-C, HMGA1, HMGB1, HMGB2, HMGCL, HMGCS1, HMOX1, HNRNPA1, HNRNPA2B1, HNRNPA3, HNRNPAB, HNRNPC, HNRNPD, HNRNPDL, HNRNPF, HNRNPH1, HNRNPH3, HNRNPK, HNRNPL, HNRNPM, HNRNPR, HNRNPU, HNRNPUL1, HNRNPUL2, HOOK2, HP1BP3, HPCAL1, HPGD, HPRT1, HSD17B10, HSD17B11, HSD17B12, HSD17B2, HSD17B4, HSD17B8, HSDL2, HSP90AA1, HSP90AB1, HSP90B1, HSPA1A, HSPA4, HSPA5, HSPA8, HSPA9, HSPD1, HSPE1, HSPG2, HSPH1, HTATIP2, HUWE1, HYOU1, IARS1, IARS2, IDH1, IDH2, IDH3A, IDH3B, IDH3G, IDI1, IGBP1, IGF2BP2, IGF2BP3, IGF2R, ILF2, ILF3, IMMT, IMPDH2, INF2, IPO5, IPO7, IQGAP1, IQGAP2, IRF2BP2, IRGQ, IST1, ITGA2, ITGA6, ITGB1, ITGB4, ITLN1, ITPR3, IVD, JPT1, JUP, KARS1, KAT6A, KHDRBS1, KHSRP, KIF5B, KLC1, KLC4, KLK6, KPNA4, KPNB1, KRT1, KRT10, KRT18, KRT19, KRT2, KRT20, KRT5, KRT6B, KRT7, KRT8, KRT82, KRT9, KTN1, LACTB2, LAD1, LAMC2, LAMP1, LAMTOR5, LAP3, LARP1, LARS1, LASP1, LBR, LDHA, LDHB, LDLR, LEMD2, LETM1, LGALS3, LGALS3BP, LGALS4, LIMA1, LIN7C, LLGL2, LMAN1, LMAN2, LMNA, LMNB1, LMNB2, LMO7, LNPK, LOC102724023, LONP1, LPP, LRBA, LRP1, LRPAP1, LRPPRC, LRRC47, LRRC59, LRRFIP1, LRRIQ3, LSM2, LSM6, LSR, LSS, LTA4H, LTF, LUC7L2, LYAR, LYN, LYPLA2, LYZ, M6PR, MACROH2A1, MACROH2A2, MAGT1, MANF, MAOA, MAOB, MAP2K1, MAP2K2, MAP4, MAP7, MAPK1, MAPK3, MAPRE1, MARCKS, MARCKSL1, MARK2, MARS1, MAT2A, MAT2B, MATR3, MAVS, MCCC1, MCCC2, MCM2, MCM3, MCU, MDH1, MDH2, ME1, ME2, MESD, MIA2, MIA3, MICU2, MIF, MISP, MIX23, MLEC, MME, MMS19, MOB1B, MOGS, MPI, MPST, MRPL12, MRPL22, MRPL38, MRPL48, MRPL49, MRPS22, MRPS27, MRPS35, MRPS6, MRTO4, MT-CO2, MTA2, MTCH2, MTDH, MTHFD1, MTTP, MUC1, MUC13, MUC2, MVD, MVP, MYCBP, MYDGF, MYH14, MYH9, MYL1, MYL12B, MYL6, MYO15B, MYO18A, MYO1A, MYO1C, MYO1D, MYO5A, MYO6, MYO7B, MYOF, NAA15, NADSYN1, NAMPT, NANS, NAP1L4, NAPA, NAPG, NAPRT, NARS1, NASP, NCKAP1, NCLN, NDRG1, NDUFA10, NDUFA13, NDUFA2, NDUFA5, NDUFA7, NDUFA9, NDUFB1, NDUFB9, NDUFS1, NDUFS2, NDUFS3, NDUFS4, NDUFV1, NELFB, NENF, NFKB1, NHERF1, NHSL3, NIBAN1, NIBAN2, NID1, NIT2, NME1, NME2, NMT1, NNT, NOMO3, NONO, NOP56, NOP58, NPC2, NPEPPS, NPM1, NQO1, NSDHL, NSF, NSFL1C, NSUN2, NUCB1, NUCB2, NUCLEOLIN, NUDC, NUDT21, NUDT5, NUMA1, NUP160, NUP205, NUP62, NUP93, NUP98, OAT, OBSCN, OCIAD1, OCIAD2, OGDH, OLA1, OLFM4, OPA1, OPTN, OTC, OTUB1, OXCT1, P4HA1, P4HA2, P4HB, PA2G4, PABPC1, PABPC4, PABPN1, PACSIN2, PAFAH1B1, PAICS, PAIP1, PAK2, PAK4, PALLD, PARD3B, PARK7, PARP1, PARP4, PATL1, PBDC1, PC, PCBP1, PCK1, PCK2, PCLO, PCMT1, PCNA, PCNP, PCYOX1, PCYT2, PDCD10, PDCD4, PDCD6, PDCD6IP, PDHA1, PDHX, PDIA3, PDIA4, PDIA6, PDK1, PDLIM1, PDLIM2, PDLIM5, PDS5A, PDXDC1, PEBP1, PEPD, PEX11B, PFAS, PFDN1, PFDN2, PFKFB2, PFKL, PFKP, PFN1, PGAM1, PGAM5, PGD, PGK1, PGLS, PGM1, PGM2, PGM3, PGRMC1, PHB1, PHB2, PHGDH, PICALM, PIGR, PITPNA, PITRM1, PKM, PKN2, PKP2, PKP3, PLBD2, PLCB3, PLEC, PLIN3, PLOD1, PLOD2, PLOD3, PLPBP, PLS1, PLS3, PLXNB2, PML, PMM2, PMPCA, PMPCB, PNN, PNP, PNPO, POF1B, POR, POTEE, PPA1, PPA2, PPAT, PPIA, PPIB, PPIC, PPL, PPM1G, PPP1CA, PPP1CB, PPP1R7, PPP2CB, PPP2R1A, PPP2R2A, PPP3CA, PPP5C, PPP6R3, PRDX1, PRDX2, PRDX3, PRDX4, PRDX5, PRDX6, PREP, PRKAG1, PRKAR2A, PRKCSH, PRKDC, PRMT1, PRPF19, PRPF3, PRPF6, PRPF8, PRPS1, PRPS2, PRPSAP2, PRRC1, PRRC2C, PRXL2A, PSAP, PSAT1, PSMA1, PSMA2, PSMA3, PSMA4, PSMA5, PSMA6, PSMA7, PSMB1, PSMB2, PSMB3, PSMB4, PSMB5, PSMB6, PSMB7, PSMC1, PSMC2, PSMC3, PSMC4, PSMC5, PSMC6, PSMD1, PSMD10, PSMD11, PSMD12, PSMD13, PSMD14, PSMD2, PSMD3, PSMD4, PSMD5, PSMD6, PSME1, PSME2, PSME3, PSPC1, PTBP1, PTER, PTGES3, PTGR1, PTPN11, PTPRF, PUF60, PYCR1, PYGB, PYGL, PYM1, QARS1, QDPR, QSOX1, RAB10, RAB11B, RAB14, RAB1A, RAB1B, RAB27B, RAB2A, RAB3GAP2, RAB5C, RAB6A, RAB7A, RAC1, RACK1, RAD23B, RAD50, RALA, RALY, RAN, RANBP2, RANGAP1, RAP1B, RAPH1, RARS1, RBBP4, RBBP7, RBM14, RBM25, RBM4, RBM47, RBM8A, RBMX, RBP2, RCC1, RCC2, RCN1, REEP5, REEP6, REG4, RETSAT, RHOA, RNASE1, RNF213, RNH1, RNPEP, ROCK2, RPA1, RPIA, RPL10, RPL10A, RPL11, RPL12, RPL13, RPL13A, RPL14, RPL15, RPL17, RPL18, RPL18A, RPL19, RPL21, RPL22, RPL23, RPL23A, RPL24, RPL26, RPL27, RPL27A, RPL28, RPL3, RPL30, RPL31, RPL32, RPL34, RPL35, RPL35A, RPL36, RPL36AL, RPL37A, RPL38, RPL4, RPL5, RPL6, RPL7, RPL7A, RPL8, RPLP0, RPLP2, RPN1, RPN2, RPS10, RPS11, RPS12, RPS13, RPS14, RPS15, RPS15A, RPS16, RPS17, RPS18, RPS19, RPS2, RPS20, RPS21, RPS23, RPS24, RPS25, RPS26, RPS27A, RPS27L, RPS3, RPS3A, RPS4X, RPS5, RPS6, RPS6KA1, RPS7, RPS8, RPS9, RPSA, RRBP1, RRP9, RSL1D1, RTCB, RTN4, RTRAF, RUVBL1, RUVBL2, S100A10, S100A11, S100A14, S100A4, S100A6, S100P, SACM1L, SAE1, SAFB, SAMM50, SAP18, SAR1B, SARNP, SARS1, SART3, SBDS, SCAMP2, SCARB2, SCCPDH, SCFD1, SCO2, SCP2, SCRIB, SCRN1, SDCBP, SDCBP2, SDF2L1, SDHA, SDHB, SEC13, SEC16A, SEC22B, SEC23A, SEC23IP, SEC24A, SEC24C, SEC24D, SEC31A, SEC61A1, SEC62, SELENBP1, SEPTIN11, SEPTIN2, SEPTIN7, SEPTIN9, SERBP1, SERPINB1, SERPINB5, SERPINB6, SERPINB9, SERPINH1, SET, SF1, SF3A1, SF3A3, SF3B1, SF3B2, SF3B3, SFN, SFPQ, SFXN1, SFXN3, SGPL1, SGTA, SH3BGRL3, SH3GL1, SH3GLB2, SH3KBP1, SHMT1, SHMT2, SHROOM3, SI, SIAE, SKP1, SLC12A2, SLC12A7, SLC16A3, SLC25A1, SLC25A13, SLC25A22, SLC25A24, SLC25A3, SLC25A5, SLC25A6, SLC2A1, SLC35B2, SLC3A2, SLC4A4, SLC5A1, SLC67A1, SLC6A8, SLK, SMARCA5, SMC1A, SMC3, SMIM24, SMS, SND1, SNRNP200, SNRNP70, SNRPA1, SNRPB, SNRPB2, SNRPD2, SNRPD3, SNRPF, SNU13, SNW1, SNX1, SNX12, SNX2, SNX4, SNX6, SOD1, SORD, SPAG9, SPATS2L, SPCS2, SPINT1, SPINT2, SPP1, SPR, SPTAN1, SPTBN1, SPTLC1, SQOR, SRBD1, SRC, SRI, SRP14, SRP54, SRP68, SRP72, SRP9, SRPRB, SRRM1, SRRM2, SRRT, SRSF1, SRSF2, SRSF3, SRSF5, SRSF7, SRSF9, SSB, SSBP1, SSR1, SSRP1, ST13, STAM, STARD10, STAT1, STAT3, STAU1, STIP1, STK39, STMN1, STOML2, STT3A, STT3B, STX7, STXBP2, SUB1, SUCLA2, SUCLG1, SUCLG2, SUGT1, SULT1A3, SUN1, SUPT16H, SURF4, SVIL, SYAP1, SYNCRIP, SYNJ2BP, SYTL4, TACSTD2, TAGLN2, TALDO1, TAOK3, TARDBP, TARS1, TBC1D23, TBCA, TBCB, TBCD, TCEA1, TCOF1, TCP1, TECR, TES, TET1, TEX264, TF, TFAM, TFF2, TFF3, TFG, TFRC, THBS2, THRAP3, THYN1, TIAL1, TIMM44, TIMM8B, TIPRL, TJP1, TJP2, TKFC, TKT, TLN1, TM9SF2, TM9SF3, TM9SF4, TMC5, TMCO1, TMED10, TMED2, TMED5, TMED7, TMED9, TMF1, TMOD3, TMPO, TMX1, TNIK, TNPO1, TOM1, TOMM40, TOP1, TOP1MT, TP53I11, TP53I3, TPD52, TPI1, TPM1, TPM3, TPM4, TPP2, TPR, TPT1, TRA2B, TRAM1, TRAP1, TRAPPC3, TRIM25, TRIM28, TSG101, TST, TTC38, TTLL12, TUBA1B, TUBA1C, TUBA4A, TUBB, TUBB4B, TUFM, TWF1, TWF2, TXN, TXNDC12, TXNDC17, TXNDC5, TXNL1, TXNRD1, U2AF2, U2SURP, UBA1, UBA6, UBAP2L, UBE2L3, UBE2M, UBE2N, UBE2V1, UBQLN2, UBR4, UBXN1, UCHL5, UFL1, UFM1, UGDH, UGGT1, UGP2, UGT1A1, UGT2B17, UMPS, UPF1, UQCRB, UQCRC1, UQCRC2, UQCRFS1, UQCRH, USO1, USP14, USP15, USP5, USP7, VAPA, VARS1, VASP, VAT1, VAV2, VCL, VCP, VDAC1, VDAC2, VDAC3, VIL1, VILL, VNN1, VPS26A, VPS35, VPS37B, VSNL1, VWA5A, WASF2, WASL, WDR1, WIPF2, XPNPEP1, XPO1, XPO7, XRCC4, XRCC5, XRCC6, YARS1, YBX1, YBX3, YES1, YLPM1, YWHAB, YWHAE, YWHAG, YWHAH, YWHAQ, YWHAZ, ZG16, ZNF207, ZNF277, ZYX, ZZEF1

Column: 42003_2025_8460_MOESM2_ESM.xlsx-IDs_S30_CC_C2_24h-Unnamed_5
Genes (1748): AACS, AARS1, ABAT, ABCB10, ABCC3, ABCD3, ABCE1, ABCF1, ABI1, ACAA1, ACAA2, ACADM, ACADS, ACADSB, ACADVL, ACAT1, ACAT2, ACBD3, ACBD5, ACIN1, ACLY, ACO1, ACO2, ACOT11, ACOT13, ACOT2, ACOT8, ACOX1, ACP1, ACSF2, ACSL1, ACSL3, ACSL4, ACSL5, ACSS1, ACSS2, ACTA2, ACTB, ACTL6A, ACTN1, ACTN2, ACTN4, ACTR1A, ACTR2, ACTR3, ACY1, ACY3, ADA, ADAM10, ADAM9, ADD1, ADD3, ADGRG7, ADH1C, ADH5, ADH6, ADH7, ADK, ADRM1, ADSL, ADSS2, AFDN, AFG3L2, AGMAT, AGPS, AGR2, AGR3, AGRN, AHCY, AHCYL1, AHNAK, AHSA1, AIFM1, AIMP1, AIMP2, AK1, AK2, AK3, AK4, AKR1A1, AKR1B10, AKR1C3, AKR7A2, AKR7A3, ALB, ALDH18A1, ALDH1A1, ALDH1B1, ALDH2, ALDH3A1, ALDH3A2, ALDH6A1, ALDH7A1, ALDH9A1, ALDOA, ALDOB, ALDOC, ALG5, ALMS1, ANKRD36C, ANP32A, ANP32B, ANPEP, ANXA1, ANXA10, ANXA11, ANXA13, ANXA2, ANXA3, ANXA4, ANXA5, ANXA7, AP1B1, AP1G1, AP1M2, AP1S1, AP2A1, AP2A2, AP2B1, AP2M1, AP3B1, AP3S1, APAF1, APEH, APEX1, API5, APMAP, APOA4, APOL2, APRT, ARCN1, ARF3, ARF4, ARFGAP3, ARFGEF1, ARFIP1, ARFIP2, ARHGAP1, ARHGAP18, ARHGDIA, ARHGEF10L, ARHGEF16, ARL1, ARL8B, ARPC1A, ARPC1B, ARPC2, ARPC3, ARPC4, ARPC5, ARRB1, ASL, ASPH, ASS1, ATAD3A, ATIC, ATL3, ATP13A1, ATP1A1, ATP1B1, ATP1B3, ATP2A2, ATP2B1, ATP2C1, ATP5F1A, ATP5F1B, ATP5F1C, ATP5F1D, ATP5ME, ATP5MG, ATP5PB, ATP5PD, ATP5PF, ATP5PO, ATP6V1A, ATP6V1B2, ATP6V1C1, ATP6V1D, ATP6V1E1, ATP6V1G1, ATRN, ATXN10, ATXN2L, BAG2, BAG6, BAIAP2L1, BANF1, BAX, BCAP31, BCAS1, BCL2L15, BDH1, BDH2, BKGD, BLVRB, BOLA2B, BPNT1, BRI3BP, BROX, BSG, BTAF1, BTF3, BUB3, BZW1, BZW2, C1QBP, C1orf116, CA2, CAB39, CACYBP, CAD, CALM1, CALML4, CALR, CALU, CAMK2D, CAND1, CANX, CAP1, CAPG, CAPN1, CAPN2, CAPN5, CAPNS1, CAPRIN1, CAPZA1, CAPZA2, CAPZB, CARM1, CARMIL1, CARS1, CARS2, CASK, CASP6, CASP7, CAST, CAT, CBR1, CC2D1A, CCAR1, CCAR2, CCDC47, CCDC6, CCT2, CCT3, CCT4, CCT5, CCT6A, CCT7, CCT8, CD2AP, CD44, CD47, CD59, CDC37, CDC42, CDC42BPB, CDH1, CDH17, CDHR2, CDK5RAP3, CDK9, CDKN2AIP, CDV3, CEMIP2, CERT1, CES2, CFAP65, CFL1, CGN, CHCHD3, CHD4, CHGA, CHMP1A, CHMP2A, CHMP4B, CHMP5, CHORDC1, CKAP4, CKAP5, CKMT1B, CLCA1, CLCC1, CLDN3, CLIC1, CLIC4, CLINT1, CLMN, CLPX, CLTA, CLTB, CLTC, CLUH, CMBL, CMPK1, CNDP2, CNN2, CNN3, CNOT1, CNOT12, CNPY2, COASY, COG4, COG5, COL17A1, COL3A1, COLGALT1, COMT, COPA, COPB1, COPB2, COPE, COPG1, COPS4, COPS5, COPS7A, COQ6, COQ9, CORO1B, CORO1C, COTL1, COX4I1, COX5A, COX5B, COX6C, COX7A2L, COXFA4L3, CPNE3, CPOX, CPQ, CPS1, CPSF1, CPT1A, CPT2, CRACD, CRAT, CRK, CRKL, CROCC, CRYBG1, CRYBG2, CRYL1, CRYZ, CS, CSDE1, CSE1L, CSNK2B, CSRP1, CSTB, CSTF2, CTBP1, CTNNA1, CTNNB1, CTNNBL1, CTNND1, CTPS1, CTSA, CTSB, CTSC, CTSD, CTSE, CTSS, CTSZ, CTTN, CXADR, CYB5A, CYB5B, CYB5R3, CYBRD1, CYC1, CYCS, CYFIP2, CYP2C19, CYP2S1, CYP4F2, CYP51A1, CYTH1, DAD1, DAP3, DARS1, DARS2, DBI, DBNL, DCPH1, DCPS, DCTD, DCTN1, DCTN2, DCUN1D1, DDAH1, DDB1, DDC, DDOST, DDRGK1, DDX1, DDX17, DDX18, DDX21, DDX23, DDX39B, DDX3X, DDX41, DDX46, DDX5, DDX56, DDX6, DECR1, DEK, DFFA, DHCR24, DHCR7, DHRS1, DHRS11, DHRS4, DHX15, DHX9, DIABLO, DIAPH1, DKC1, DLAT, DLD, DLG1, DLST, DMBT1, DNAH6, DNAJA1, DNAJA2, DNAJB1, DNAJB11, DNAJC13, DNAJC3, DNAJC7, DNM1L, DNM2, DNPEP, DOCK7, DPP3, DPP4, DPYSL2, DSC2, DSG2, DSP, DST, DSTN, DTYMK, DUOX2, DYNC1H1, DYNC1I2, DYNC1LI1, DYNC1LI2, ECH1, ECHDC1, ECHS1, ECI2, ECPAS, EDF1, EEA1, EEF1A1, EEF1B2, EEF1D, EEF1G, EEF2, EFHD2, EFNB1, EFTUD2, EHD1, EHD4, EHHADH, EIF1B, EIF2A, EIF2S1, EIF2S2, EIF2S3, EIF3A, EIF3B, EIF3CL, EIF3D, EIF3E, EIF3F, EIF3H, EIF3I, EIF3J, EIF3K, EIF3L, EIF4A1, EIF4A2, EIF4A3, EIF4B, EIF4E, EIF4G1, EIF4G2, EIF4H, EIF5, EIF5A, EIF5B, EIF6, ELAVL1, ELMOD2, ELOB, EMC1, EMC2, EMD, EML4, ENO1, ENO3, ENTPD5, EPB41L1, EPB41L2, EPB41L3, EPCAM, EPHX1, EPHX2, EPPK1, EPRS1, EPS15L1, EPS8, EPS8L2, EPS8L3, ERAP1, ERGIC1, ERLIN2, ERO1A, ERP29, ERP44, ESD, ESYT1, ESYT2, ETF1, ETFA, ETFB, ETFDH, ETHE1, EVPL, EWSR1, EXOC2, EXOC7, EXOSC6, EZR, F11R, FABP1, FABP2, FABP5, FADS2, FAF2, FAHD1, FAM114A1, FAM120A, FAM162A, FAM3C, FARSA, FARSB, FASN, FBL, FBLIM1, FBP1, FCGBP, FDFT1, FDPS, FDXR, FH, FHL2, FKBP1A, FKBP3, FKBP4, FLII, FLNA, FLNB, FLOT1, FNTA, FSCN1, FTSJ3, FUBP1, FUBP3, FUCA1, FUS, FUT3, FXR1, G3BP1, G6PD, GABARAPL2, GAK, GALC, GALE, GALK1, GALM, GALNT1, GALNT3, GALNT5, GALNT6, GALNT7, GANAB, GAPDH, GARS1, GART, GATM, GBA3, GBE1, GCC2, GCLC, GCN1, GDA, GDI1, GDI2, GET3, GFPT1, GGCT, GGH, GHITM, GIPC1, GIPC2, GLB1, GLG1, GLO1, GLOD4, GLRX, GLS, GLUD1, GLUL, GMDS, GMPPA, GMPPB, GMPS, GNA11, GNA13, GNAI3, GNAS, GNB1, GNB2, GNPAT, GNS, GOLGA2, GOLGB1, GOLM1, GORASP2, GOT1, GOT2, GPA33, GPD1, GPD2, GPHN, GPI, GPRC5A, GPS1, GPT2, GPX1, GPX2, GPX4, GRB2, GRHPR, GRN, GRPEL1, GSN, GSPT1, GSR, GSS, GSTA2, GSTK1, GSTM1, GSTM2, GSTM3, GSTO1, GSTP1, GTF2I, H1-4, H1-5, H2AJ, H2BC11, H2BC12, H3C12, H3Y2, H4C16, HADH, HADHA, HADHB, HARS1, HCCS, HDAC2, HDGF, HDHD5, HDLBP, HEBP1, HEBP2, HEPH, HEXA, HEXB, HGS, HIBADH, HIBCH, HID1, HINT1, HINT2, HIP1R, HK1, HK2, HKDC1, HLA-A, HLA-B, HLA-C, HLA-DRA, HLA-DRB1, HLA-G, HM13, HMCN2, HMGA1, HMGB1, HMGB2, HMGCL, HMGCS1, HMGCS2, HMGN1, HMOX1, HMOX2, HNRNPA0, HNRNPA1, HNRNPA2B1, HNRNPA3, HNRNPAB, HNRNPC, HNRNPD, HNRNPF, HNRNPH2, HNRNPH3, HNRNPK, HNRNPL, HNRNPM, HNRNPR, HNRNPU, HNRNPUL1, HNRNPUL2, HOOK1, HOOK2, HP1BP3, HPCAL1, HPGD, HPRT1, HS1BP3, HSD17B10, HSD17B11, HSD17B12, HSD17B2, HSD17B4, HSDL2, HSP90AA1, HSP90AB1, HSP90B1, HSPA1A, HSPA4, HSPA5, HSPA8, HSPA9, HSPB1, HSPD1, HSPE1, HSPG2, HSPH1, HUWE1, HYOU1, IARS1, IARS2, IDE, IDH1, IDH2, IDH3A, IDH3B, IDH3G, IDI1, IGF2BP2, IGF2R, IGFBP2, ILF2, ILF3, ILK, IMMT, IMPA1, IMPDH2, INF2, INPP4B, IPO4, IPO5, IPO7, IQGAP1, IQGAP2, IRF2BP2, IRGQ, IST1, ITGA2, ITGA6, ITGB1, ITGB4, ITLN1, ITPR3, IVD, JPT1, JPT2, JUP, KARS1, KDM5C, KHSRP, KIAA1671, KIAA2013, KIF5B, KLC1, KLC4, KPNA4, KPNB1, KRAS, KRT1, KRT10, KRT18, KRT19, KRT2, KRT20, KRT6B, KRT7, KRT8, KRT9, KTN1, L2HGDH, LACTB2, LAD1, LAMP1, LAMTOR1, LAMTOR2, LAP3, LARP7, LARS1, LASP1, LBR, LDHA, LDHB, LDLR, LEMD2, LETM1, LGALS3, LGALS3BP, LGALS4, LIMA1, LIN7C, LLGL2, LMAN1, LMAN2, LMNA, LMNB1, LMNB2, LMO7, LOC102724023, LONP1, LPP, LRBA, LRP1, LRPAP1, LRPPRC, LRRC47, LRRC59, LRRFIP1, LSM6, LSR, LSS, LTA4H, LTF, LTV1, LUC7L2, LUZP1, LY75, LYAR, LYN, LYPLA1, LYPLA2, LYRM7, LYZ, LZIC, MACROH2A1, MACROH2A2, MAGT1, MAN1B1, MAN2A1, MANF, MAOA, MAOB, MAP2K1, MAP2K2, MAP4, MAPK1, MAPK13, MAPK3, MAPRE2, MARCKS, MARCKSL1, MARK2, MARS1, MAT2A, MAT2B, MATR3, MAVS, MBOAT7, MCCC1, MCCC2, MCM2, MCM3, MCM7, MCTS1, MCU, MDH1, MDH2, MDN1, ME1, ME2, METAP1, MGAM2, MGST3, MIA2, MICOS13, MICU2, MIF, MISP, MIX23, MLEC, MME, MMS19, MMUT, MOGS, MPST, MRPL1, MRPL22, MRPL37, MRPL38, MRPL4, MRPS2, MRPS22, MRPS25, MRPS27, MRPS5, MRPS9, MRTO4, MT-CO2, MTAP, MTCH2, MTDH, MTHFD1, MTHFD1L, MTREX, MTTP, MTX2, MUC13, MUC2, MUC3A, MUC6, MVD, MVP, MYCBP, MYDGF, MYH14, MYH9, MYL1, MYL12B, MYL6, MYO15B, MYO18A, MYO1A, MYO1C, MYO1D, MYO1E, MYO5B, MYO6, MYO7B, MYOF, NAA15, NAE1, NAGK, NAMPT, NANS, NAP1L4, NAPA, NAPRT, NARS1, NASP, NCBP1, NCKAP1, NCLN, NDRG1, NDUFA13, NDUFA7, NDUFA9, NDUFB11, NDUFB4, NDUFB5, NDUFC2, NDUFS1, NDUFS2, NDUFS3, NDUFS5, NDUFV1, NDUFV2, NELFB, NENF, NEU1, NHERF1, NIBAN2, NID1, NIPSNAP1, NIPSNAP2, NIT1, NIT2, NLN, NME2, NME3, NNT, NOG, NOMO1, NONO, NOP2, NOP56, NOP58, NPC2, NPEPPS, NPM1, NPTN, NQO1, NSDHL, NSF, NSFL1C, NSUN2, NUBP1, NUCB1, NUCB2, NUCLEOLIN, NUDC, NUDCD1, NUDCD2, NUDT12, NUDT21, NUDT4B, NUDT5, NUMA1, NUMB, NUP153, NUP155, NUP205, NUTF2, OAS1, OAT, OBSCN, OCIAD1, OCIAD2, OCLN, OGDH, OLA1, OLFM4, OPLAH, OSBP, OTC, OTUB1, OXCT1, P4HA1, P4HA2, P4HB, PA2G4, PABPC1, PABPN1, PACSIN2, PAFAH1B1, PAFAH1B2, PAICS, PAK1, PAK2, PAPSS1, PAPSS2, PARK7, PARP1, PARP4, PBDC1, PBLD, PC, PCBP1, PCCA, PCCB, PCK1, PCK2, PCLO, PCMT1, PCNA, PCNP, PCYOX1, PCYT2, PDAP1, PDCD10, PDCD4, PDCD6, PDCD6IP, PDE12, PDHA1, PDHB, PDIA3, PDIA4, PDIA6, PDLIM1, PDLIM2, PDLIM5, PDXDC1, PDXK, PEBP1, PEPD, PEX11B, PEX14, PFAS, PFDN1, PFDN2, PFKL, PFKP, PFN1, PGAM1, PGAM5, PGD, PGK1, PGLS, PGM1, PGM2, PGM3, PGP, PGRMC1, PGRMC2, PHB1, PHB2, PHGDH, PHPT1, PICALM, PIGR, PIR, PITPNA, PITPNB, PITRM1, PKM, PKN2, PKP2, PKP3, PLBD1, PLCB3, PLEC, PLIN3, PLOD1, PLOD2, PLOD3, PLPBP, PLS1, PLS3, PLXNB2, PML, PMM2, PMPCA, PMPCB, PNN, PNP, POF1B, POLDIP3, PON2, POR, PPA1, PPA2, PPAT, PPCS, PPIA, PPIB, PPIF, PPL, PPM1A, PPM1G, PPME1, PPP1CB, PPP1CC, PPP1R12A, PPP1R7, PPP2CB, PPP2R1A, PPP2R2A, PPP3CA, PPP5C, PPP6R3, PPRC1, PRC1, PRDX1, PRDX2, PRDX3, PRDX4, PRDX5, PRDX6, PREP, PRKAA1, PRKAR2A, PRKCD, PRKCSH, PRKDC, PRMT5, PROM1, PRPF19, PRPF6, PRPF8, PRPS1, PRPS2, PRPSAP2, PRR15, PRRC2C, PRXL2A, PRXL2B, PSAP, PSAT1, PSMA1, PSMA2, PSMA3, PSMA4, PSMA5, PSMA6, PSMA7, PSMB1, PSMB2, PSMB4, PSMB5, PSMB6, PSMB7, PSMB8, PSMC1, PSMC2, PSMC3, PSMC4, PSMC5, PSMC6, PSMD1, PSMD11, PSMD12, PSMD13, PSMD14, PSMD2, PSMD3, PSMD4, PSMD5, PSMD6, PSMD8, PSMD9, PSME1, PSME2, PSME3, PTBP1, PTCD3, PTER, PTGES2, PTGR1, PTP4A2, PTPRF, PTPRH, PUF60, PXN, PYCR1, PYGB, QARS1, QDPR, QSOX1, RAB10, RAB11B, RAB14, RAB1A, RAB21, RAB25, RAB2A, RAB35, RAB3GAP2, RAB43, RAB5C, RAB6A, RAB7A, RAC1, RACK1, RAD23B, RAD50, RALY, RAN, RANBP1, RANBP2, RANGAP1, RAP1A, RAP2C, RARS1, RBBP7, RBM10, RBM14, RBM25, RBM4, RBM47, RBM8A, RBMX, RBP2, RCC1, RCC2, RCN1, RDH11, RDH13, REEP6, REG4, RETSAT, RHOA, RHOF, RHOG, RIDA, RIPK3, RMDN1, RNASE1, RNH1, RNMT, RNPEP, ROCK2, RPA1, RPIA, RPL10, RPL10A, RPL12, RPL13, RPL13A, RPL14, RPL15, RPL17, RPL18, RPL18A, RPL19, RPL21, RPL22, RPL23, RPL23A, RPL24, RPL27, RPL27A, RPL28, RPL3, RPL30, RPL31, RPL32, RPL35, RPL35A, RPL36, RPL36AL, RPL37A, RPL4, RPL5, RPL6, RPL7, RPL7A, RPL8, RPLP0, RPLP1, RPLP2, RPN1, RPN2, RPS10, RPS11, RPS12, RPS13, RPS14, RPS15A, RPS16, RPS17, RPS18, RPS19, RPS2, RPS20, RPS21, RPS25, RPS26, RPS27A, RPS27L, RPS3, RPS3A, RPS4X, RPS5, RPS6, RPS6KA1, RPS7, RPS8, RPS9, RPSA2, RRBP1, RRP12, RSL1D1, RTCB, RTN4, RTRAF, RUVBL1, RUVBL2, S100A10, S100A11, S100A14, S100A16, S100A4, S100A6, SACM1L, SAE1, SAFB, SAMHD1, SAMM50, SARNP, SARS1, SARS2, SART3, SBDS, SCAMP2, SCARB2, SCCPDH, SCD, SCP2, SCRN1, SDCBP, SDCBP2, SDHA, SDHB, SEC11A, SEC13, SEC16A, SEC22B, SEC23A, SEC23B, SEC23IP, SEC24A, SEC24C, SEC31A, SEC61A1, SEC61B, SELENBP1, SEPTIN11, SEPTIN2, SEPTIN7, SEPTIN9, SERBP1, SERPINB1, SERPINB5, SERPINB6, SERPINB9, SERPINH1, SF3A1, SF3A3, SF3B1, SF3B2, SF3B3, SF3B5, SFN, SFPQ, SFXN1, SGPL1, SGTA, SH3BGRL2, SH3GL1, SH3GLB2, SH3KBP1, SHMT1, SHMT2, SHPK, SHROOM3, SHTN1, SI, SIAE, SKP1, SLC12A2, SLC16A1, SLC16A3, SLC25A10, SLC25A13, SLC25A24, SLC25A3, SLC25A5, SLC25A6, SLC2A1, SLC3A2, SLC4A4, SLC5A1, SLC67A1, SLC6A8, SLK, SLTM, SMAD3, SMAP1, SMARCA5, SMC1A, SMC3, SMIM24, SNAP23, SND1, SNRNP200, SNRNP70, SNRPA1, SNRPB2, SNRPD1, SNRPD2, SNRPD3, SNRPF, SNRPN, SNU13, SNX1, SNX12, SNX2, SNX3, SNX4, SNX6, SNX9, SOD1, SORD, SPAG9, SPCS2, SPINT1, SPP1, SPR, SPTAN1, SPTBN1, SPTLC1, SPTLC2, SQOR, SRC, SRI, SRP54, SRP68, SRP72, SRP9, SRPRB, SRRM2, SRRT, SRSF1, SRSF2, SRSF3, SRSF6, SRSF7, SRSF9, SSB, SSR1, SSRP1, ST13, ST14, STAMBP, STARD10, STAT3, STAT6, STAU1, STIP1, STK24, STK39, STMN1, STOML2, STRAP, STT3B, STX12, STX7, STXBP2, SUCLA2, SUCLG1, SUCLG2, SUGT1, SULT1A1, SULT1A3, SULT2A1, SUN1, SUPT16H, SURF4, SVIL, SYAP1, SYNCRIP, SYNJ2BP, SYPL1, TACSTD2, TAF15, TAGLN2, TALDO1, TARDBP, TARS1, TARS2, TBCA, TBCB, TBCD, TBL1XR1, TBL2, TCEA1, TCOF1, TCP1, TECR, TES, TEX264, TF, TFF1, TFF2, TFF3, TFG, TFRC, THEM6, THRAP3, THUMPD1, TIMM44, TIMM8B, TJP1, TJP2, TKFC, TKT, TLN1, TM9SF2, TM9SF3, TM9SF4, TMCO1, TMED10, TMED2, TMED5, TMED7, TMED9, TMEM165, TMEM214, TMOD3, TMPO, TMX1, TNFAIP2, TNIK, TNPO1, TNS2, TOM1, TOMM40, TOMM70, TOP1, TOR1AIP1, TP53I3, TPD52, TPD52L2, TPI1, TPM1, TPM2, TPM3, TPM4, TPMT, TPP2, TPR, TPRN, TPT1, TRA2B, TRAM1, TRAP1, TRAPPC3, TRIB1, TRIM25, TRIM28, TRIP10, TRIP11, TRIP13, TRMT10C, TSC22D1, TSFM, TSG101, TSPAN8, TST, TSTD1, TTC19, TTC38, TTLL12, TTN, TUBA1A, TUBA1C, TUBA4A, TUBB, TUBB4B, TUFM, TWF1, TWF2, TXN, TXNDC17, TXNDC5, TXNL1, TXNRD1, U2SURP, UBA1, UBA6, UBAP2L, UBE2K, UBE2L3, UBE2N, UBE2V2, UBQLN1, UBR4, UBXN1, UCHL5, UFL1, UFM1, UGDH, UGGT1, UGP2, UGT1A1, UGT2A3, UGT2B17, UMPS, UNC45A, UPF1, UQCRB, UQCRC1, UQCRC2, UQCRFS1, UQCRH, USH1C, USO1, USP14, USP15, USP5, USP7, USP9X, UTP20, VAMP2, VAMP8, VAPB, VARS1, VASP, VAT1, VBP1, VCL, VCP, VDAC1, VDAC2, VDAC3, VIL1, VILL, VNN1, VPS26A, VPS28, VPS29, VPS35, VPS4B, VSNL1, VTA1, VWA5A, WARS1, WASF2, WASHC2A, WASL, WDR1, WDR11, XPNPEP1, XPO1, XRCC4, XRCC5, XRCC6, YARS1, YBX1, YKT6, YLPM1, YWHAB, YWHAE, YWHAG, YWHAH, YWHAQ, YWHAZ, ZFR, ZG16, ZRANB2, ZYX
